Source: Rummagene, which extracts columns of genes from supplementary tables. Genes are given as human symbols even where the study used another organism, and not in the table's order.

Genes (365): ABCC1 ABCC2 ABCF2 ABHD17B ABHD3 ACTG1 ADAM9 ADH5 ADRM1 ALDOA ANP32E ANTXR1 ANXA2 AP2M1 APLP2 APRT ARL6IP5 ARL8B ASXL1 ATP1A1 ATP2A2 ATP2B1 AUP1 BAG6 BASP1 BRCC3 CAPN15 CAVIN1 CBX3 CBX5 CCDC127 CCDC50 CCT6A CD151 CD276 CD44 CDA CDC42SE1 CDK1 CDK5 CDK5RAP3 CEBPB CELF1 CLINT1 CLN3 CLTA CNNM3 COPS6 CPD CRIM1 CSNK2B CTNND1 CTPS1 CYB5B CYP51A1 DAG1 DAZAP2 DCUN1D1 DDI2 DDX39A DDX3X DEK DHFR DNAJB12 DNAJB6 DYNLRB1 EEF1A1 EEF1G EIF4A1 EIF5A ELOC EMD ENO1 EPS15 EPS15L1 FAF1 FAF2 FANCD2 FANCI FLVCR1 FXR1 GABPA GAPDH GART GMPS GNAI2 GNAS GNB1 GNG5 GNL3 GOLGA7 GPRC5A GRB2 H1-4 H1-5 H2BC11 H2BC17 H2BC5 H3C15 H4C1 HDAC2 HK2 HLA-A HM13 HNRNPA0 HNRNPA1 HNRNPA2B1 HNRNPAB HNRNPC HNRNPF HNRNPH1 HNRNPH2 HNRNPK HNRNPM HNRNPU HSP90AA1 HSP90AB1 HSP90B1 HSPA1B HSPA4 HSPA8 HSPBP1 IER3IP1 IGF2BP1 IGF2BP3 ILF2 ITGA6 KCNJ12 KIDINS220 KIRREL1 KPNA1 KRT18 KYNU LARP6 LBR LDHA LEO1 LGALS1 LMBRD2 LMNA LSS MACROH2A1 MACROH2A2 MAP2K1 MATR3 MCAM MCL1 MCM3 MCM6 MCM7 METAP1 MGST3 MINDY2 MIX23 MKRN2 MPZL1 MSN MVP MYBBP1A MYH9 NAA10 NACA NASP NCAPG NDFIP1 NEDD4 NEDD4L NGLY1 NME2 NNMT NOB1 NONO NPM1 NSFL1C NSUN2 NUMA1 NUP205 NUP58 OGA OGT OLA1 OTUB1 PABPC4 PBK PCBP1 PCBP2 PCM1 PCNA PEG10 PFN1 PGK1 PHGDH PI4KA PIP5K1C PLEKHA6 PODXL2 POLR2A PPIA PPP1CA PPP1R12A PPP2R2A PRKDC PSAT1 PSMA4 PSMA6 PSMB5 PSMC1 PSMC3 PSMC6 PSMD4 PSMD7 PTGES3 PTMA PTP4A1 QNG1 RAB10 RAB11FIP5 RAB1A RAB2A RAB7A RABGEF1 RAC1 RACK1 RAD18 RAD23A RAD23B RAN RBBP4 RBBP7 RBM14 RDX REEP5 RHBDD3 RHOA RNF5 RNH1 RNPEP RPA1 RPL10 RPL10A RPL11 RPL12 RPL15 RPL17 RPL18A RPL3 RPL30 RPL35A RPL37 RPL38 RPL4 RPL6 RPL7 RPL7A RPL9 RPLP0 RPLP2 RPS10 RPS12 RPS15A RPS17 RPS2 RPS20 RPS25 RPS27A RPS3 RPS3A RPS6 RPS7 RPS9 RRAS2 RRP12 RTL8B RTN4 RTRAF S100A10 S100A6 SARAF SCAMP1 SCAMP3 SCD SDC2 SEC22B SEC31A SEC61A2 SERINC1 SF3B2 SFT2D2 SGTA SIRT1 SLC12A7 SLC15A4 SLC16A1 SLC16A3 SLC19A1 SLC1A3 SLC27A2 SLC2A3 SLC30A1 SLC35B2 SLC38A1 SLC3A2 SLC6A6 SLC7A11 SLC7A5 SMARCE1 SNAP23 SNRPN SP100 SQSTM1 SREBF1 SRM SRSF3 SSB SSBP1 SUMO1 SUMO2 TALDO1 TARDBP TBC1D15 TDP2 TEX264 TGFBR1 TIMM8A TMEM106C TMEM165 TMEM184C TMEM59 TMEM87A TMPO TMUB1 TOLLIP TOMM20 TPI1 TRIM11 TRIM28 TRIM47 TTYH3 TXNL1 UBA3 UBE2N UBE4B UBQLN1 UCK2 UFD1 UGCG UIMC1 USP22 USP5 VAMP3 VAMP7 VAPA VCP VIM VPS29 WLS WRNIP1 XRCC5 XRCC6 YBX1 YWHAB YWHAE YWHAQ YWHAZ ZC3H14
Column: elife-70715-fig3-data1.xls-Tumor_vs_Normal_tissue-Gene_name
Caption: represented as the mean± SEM, n=6 (HCCLM3), n=5 (HepG2), **p≤0.01, ***p≤0.001, ****p≤0.0001. Co-IP, coimmunoprecipitation. **Figure 3—source data 1**  Ubiquitinated proteins and interacted proteins with FBXO45

Genes (5): FOXK1 IGF2BP1 MKI67 PDLIM7 PLK1
Column: elife-70715-fig4-data1.xls-Figure_4C-Unnamed_1; elife-70715-fig4-data1.xls-Figure_4C-Unnamed_9
Caption: E, F, n=4 (A, H-HepG2), n=6 (H-HCCLM3), (G, I, J), *p≤0.05, **p≤0.01, ***p≤0.001, ****p≤0.0001. **Figure 4—source data 1**  FBXO45 promotes cell proliferation via IGF2BP1-PLK1 axis

Genes (44): ADAR ARL8A ATP6V0C BPNT2 CCDC137 CCT3 CCT8 CHCHD2 CIAO2A COL17A1 CSE1L DDX3X EPRS1 FAM120A FBXO45 FLII GALNT6 HLTF HNRNPH1 HSPA1A IGF2BP1 LSM2 MT2A MTHFD1 NBR1 NUP62 PCBP4 PPFIBP1 PPIA PRMT5 RAB2A RAB8A RPL29 RPS27A RPS6KA1 RTL8C SAR1B SKP1 SPECC1 TFG TM9SF2 TMF1 TUBB2A WDR77
Column: elife-70715-supp4.docx-0-Protein_ID
Caption: protein level in the Flag-FBXO45 group compared with the control group (Figure 3A and **Supplementary file 4**)  FBXO45-interacting proteins identified by Co IP-MS

Paper: PMC8641947
